Paper: PMC12771638
Source: Rummagene, which extracts columns of genes from supplementary tables. Genes are given as human symbols even where the study used another organism, and not in the table's order.

Column: JIMR-2026-9232540-s001.docx-2-Antibody_against
Genes (7): CD14, CD19, CD33, CEACAM8, FUT4, NCAM1, PTPRC
